Paper: PMC7205771
Source: Rummagene, which extracts columns of genes from supplementary tables. Genes are given as human symbols even where the study used another organism, and not in the table's order.

Column: 11357_2020_Article_174.nxml--Symbol
Caption: to be significantly increased in serum from old rats given a diet supplemented with NT-0**2**  Expression of proteins in old NT-020 serum versus old controlAPOBApoc3APOC4AponCFHCTSALOC259246MST1SERPING1
Genes (6): CFH MST1 APOB SERPING1 APOC4 CTSA
